Paper: PMC11869433
Gene lists read by software from the paper's tables and supplementary files (Rummagene). Names were converted to human gene symbols, whatever the organism studied; row order is not kept.

Column: 12882_2025_Article_4026.nxml-Table_2-Abbreviation
Genes (38): ACTA1 AKR1B10 APOA1 APOA2 APOB C4BPA C8A CEL CFH CLC CNN2 CORO1A DEFA1B DEFA3 EHBP1L1 F13B FGA FGB FGG FSCN1 G6PD GMDS GPLD1 H1-5 HMGB2 HRG ITGB2 LCP1 LMNB1 PRKCB RAC2 RALY RNASE3 S100A2 S100A8 S100A9 SPOCK1 UPP1
